Paper: PMC6388293
Source: Rummagene, which extracts columns of genes from supplementary tables. Genes are given as human symbols even where the study used another organism, and not in the table's order.

Column: ijerph-16-00303.nxml--Sampling_Site
Caption: the laboratory and stored frozen. The sampling points are shown in Figure 1 and **Table 1**  Detailed information on the sampling points in the Zipingpu ReservoirG1G2G3G4G5G6G7
Genes (6): BAG6, C6orf47, CLIC1, GPANK1, MSH5, PRB3
